Source: Rummagene, which extracts columns of genes from supplementary tables. Genes are given as human symbols even where the study used another organism, and not in the table's order.

Genes (267): ACTB, ACTBL2, ACTN1, AFAP1L2, AHNAK, AIMP1, AK2, AK3, ALDH18A1, ALDH1A1, ALDOA, ALYREF, ANXA1, ANXA13, ANXA2, ANXA8, ARGLU1, ASPH, ATP1A1, ATP5F1A, ATP5F1B, ATP5F1E, ATP5PB, ATP5PD, ATP5PO, ATP6V1E1, BCAP31, BUD31, CALR, CANX, CAPZA2, CCT2, CCT5, CCT6A, CCT7, CDC5L, CFL1, CKAP4, CLTA, CLTC, CNN1, COX4I1, COX5A, CS, CTNNA1, CTTN, DBI, DDX17, DDX21, DHX9, DLD, DNAJC5, DYNLL1, EBNA1BP2, ECHS1, EEF1A1, EEF1G, EEF2, EIF4A1, EIF5A, ENO1, ERP29, ETFA, ETFB, EZR, FBL, FKBP1A, GAPDH, GLUD1, GOLM1, GOT2, GPNMB, GRPEL1, GTF2I, H1-0, H1-3, H1-4, H2BC3, H2BC5, HADHB, HDAC1, HDGF, HK1, HNRNPA1, HNRNPA2B1, HNRNPA3, HNRNPC, HNRNPD, HNRNPDL, HNRNPH1, HNRNPH3, HNRNPM, HNRNPR, HNRNPU, HSP90AA1, HSP90AB1, HSP90B1, HSPA1B, HSPA5, HSPA8, HSPA9, HSPD1, HSPE1, HYOU1, IDH1, IDH2, IDH3B, ILF2, ILF3, IMMT, IPO5, KHDRBS1, KRT14, KRT18, KRT5, KRT7, KRT8, KTN1, LAMB1, LDHA, LDHB, LETM1, LGALS3, LGMN, LMNA, LMNB1, LMNB2, LONP1, LRPPRC, LRRC59, MACROH2A1, MAP2K5, MAPRE1, MATR3, MDH2, MPHOSPH10, MYBBP1A, MYH9, NME2, NONO, NOP58, NPM1, NUCB2, NUCLEOLIN, NUMA1, OGDH, P3H1, P4HB, PCBP3, PDHA1, PDIA3, PDIA4, PGAM5, PGK1, PHB1, PHB2, PKM, PLEC, PNN, PODN, PPIA, PPIB, PPIF, PPL, PRDX1, PRDX6, PRKCSH, PRPF40A, PSMA4, PSPC1, PTBP1, PYCR1, RAB14, RAB1A, RAB7A, RAD50, RALY, RAN, RBM25, RBMX, RBP4, REEP5, RPL10, RPL11, RPL14, RPL19, RPL21, RPL22, RPL23, RPL23A, RPL27, RPL3, RPL31, RPL35A, RPL4, RPL7, RPL7A, RPL9, RPLP0, RPN1, RPS11, RPS16, RPS23, RPS27A, RPS3, RPS3A, RPS4X, RPS5, RPS7, RRBP1, RRS1, RTN4, S100A10, S100A2, S100A4, S100A6, SAFB, SERPINH1, SET, SF3A3, SF3B2, SFPQ, SHMT2, SLC25A3, SLC25A5, SLC25A6, SMARCC1, SMC1A, SMC3, SNRNP70, SNRPA1, SOD2, SON, SPTAN1, SPTBN1, SRSF1, SRSF6, SSB, STOML2, SUCLG1, THRAP3, TMED10, TMED9, TOGARAM2, TOMM20, TOMM70, TOP1, TPD52, TPI1, TPM3, TPR, TPT1, TSPYL2, TUBA1C, TXN, UGGT1, VCP, VDAC1, VDAC2, VIM, WHAMM, YWHAB, YWHAE, YWHAG, YWHAQ, YWHAZ, ZMYM3
Column: Table_2.xlsx-Sheet1-Gene_name
Caption: in 185 proteins were downregulated in 3D4/21+RH vs. control group ( Figure 2A and **Table S2**)  Differentially expressed Kcr proteins identified in 3D4/21+RH and control cells  Click here for additional data file

Genes (448): ABCA1, ACADS, ACAT1, ACLY, ACOT4, ACOT9, ACSL3, ACTB, ACTBL2, ACTN1, ACTR2, ACY1, AFAP1L2, AFG3L2, AHNAK, AIMP1, AK2, AK3, ALDH18A1, ALDH1A1, ALDH2, ALDOA, ALYREF, ANXA1, ANXA13, ANXA2, ANXA8, ARGLU1, ARHGDIA, ARL8B, ARPC2, ASNS, ASPH, ATP1A1, ATP2A3, ATP5F1A, ATP5F1B, ATP5F1C, ATP5F1D, ATP5F1E, ATP5IF1, ATP5PB, ATP5PD, ATP5PO, ATP6V1E1, BCAP31, BCLAF1, BSG, BUD31, CALD1, CALM2, CALR, CALU, CANX, CAP1, CAPZA2, CASP8AP2, CC2D1B, CCT2, CCT4, CCT5, CCT6A, CCT7, CCT8, CD9, CDC5L, CFL1, CHCHD3, CHD4, CISD1, CKAP4, CLIP1, CLTA, CLTC, CNN1, COTL1, COX4I1, COX5A, CRELD1, CROCC2, CRYBG2, CS, CSTF3, CTNNA1, CTNNBL1, CTTN, DBI, DDX17, DDX21, DDX39A, DDX5, DHX9, DKC1, DLAT, DLD, DLST, DNAJC3, DNAJC5, DYNC1H1, DYNLL1, EBNA1BP2, ECHS1, EEF1A1, EEF1B2, EEF1D, EEF1G, EEF2, EIF2S2, EIF3B, EIF3J, EIF4A1, EIF4G2, EIF5A, ENO1, EPCAM, ERH, ERLIN2, ERP29, ESYT1, ETFA, ETFB, EZR, FABP3, FASN, FBL, FEN1, FH, FKBP10, FKBP1A, FTSJ3, GANAB, GAPDH, GLS, GLUD1, GNAI3, GOLGB1, GOLM1, GOT2, GPD2, GPNMB, GRPEL1, GTF2I, H1-0, H1-3, H1-4, H2BC3, H2BC5, HADH, HADHA, HADHB, HDAC1, HDGF, HK1, HM13, HMGB1, HNRNPA1, HNRNPA2B1, HNRNPA3, HNRNPAB, HNRNPC, HNRNPD, HNRNPDL, HNRNPF, HNRNPH1, HNRNPH3, HNRNPK, HNRNPM, HNRNPR, HNRNPU, HNRNPUL2, HSD17B10, HSD17B12, HSP90AA1, HSP90AB1, HSP90B1, HSPA1B, HSPA5, HSPA8, HSPA9, HSPD1, HSPE1, HYOU1, IDH1, IDH2, IDH3B, ILF2, ILF3, IMMT, IPO5, KHDRBS1, KHSRP, KIF5B, KRT14, KRT18, KRT5, KRT7, KRT8, KTN1, LAMB1, LAMC1, LDHA, LDHB, LETM1, LGALS3, LGMN, LMNA, LMNB1, LMNB2, LNPEP, LONP1, LPAR3, LRPAP1, LRPPRC, LRRC59, MACROH2A1, MAFK, MAP2K5, MAPRE1, MATR3, MCM3, MDH2, MIA3, MPHOSPH10, MRPL12, MRPS11, MSN, MTHFD1, MTLN, MYBBP1A, MYH9, NANS, NASP, NME2, NONO, NOP58, NPM1, NUCB2, NUCLEOLIN, NUMA1, NUP93, OGDH, P3H1, P4HB, PABPC1, PARP1, PCBP3, PDGFRA, PDHA1, PDHB, PDIA3, PDIA4, PES1, PGAM1, PGAM5, PGK1, PGRMC1, PHB1, PHB2, PIKFYVE, PKM, PLEC, PNN, PODN, PPIA, PPIB, PPIF, PPL, PRDX1, PRDX3, PRDX6, PRKCSH, PRPF40A, PRXL2A, PSMA4, PSME3, PSPC1, PTBP1, PUF60, PYCR1, PYCR2, RAB10, RAB11A, RAB13, RAB14, RAB1A, RAB2A, RAB6A, RAB7A, RAD50, RALY, RAN, RAP1B, RBM25, RBMX, RBP4, REEP5, RER1, RHOA, RMDN1, RPL10, RPL11, RPL13A, RPL14, RPL15, RPL18, RPL19, RPL21, RPL22, RPL23, RPL23A, RPL26, RPL27, RPL27A, RPL3, RPL31, RPL35, RPL35A, RPL4, RPL5, RPL6, RPL7, RPL7A, RPL8, RPL9, RPLP0, RPN1, RPN2, RPS11, RPS15, RPS16, RPS17, RPS2, RPS23, RPS27A, RPS28, RPS3, RPS3A, RPS4X, RPS5, RPS6, RPS7, RPS9, RRBP1, RRP12, RRS1, RSL1D1, RTN3, RTN4, RUVBL2, S100A10, S100A2, S100A4, S100A6, SAFB, SART1, SDHA, SDHB, SEC61A1, SEPTIN10, SERPINB5, SERPINH1, SET, SF3A1, SF3A3, SF3B1, SF3B2, SFPQ, SHMT2, SLC22A6, SLC25A1, SLC25A24, SLC25A3, SLC25A5, SLC25A6, SLC3A2, SLC71A1, SLIRP, SMARCA2, SMARCC1, SMC1A, SMC3, SND1, SNRNP200, SNRNP70, SNRPA1, SNRPD2, SNRPG, SNU13, SNX25, SOD2, SON, SOX14, SPTAN1, SPTBN1, SRSF1, SRSF2, SRSF6, SRSF7, SSB, SSR3, STIP1, STOML2, STT3A, SUCLG1, SYNCRIP, TBC1D24, TCERG1, TCP1, TECR, TFAM, THRAP3, TMED10, TMED9, TOGARAM2, TOMM20, TOMM70, TOP1, TOR1AIP1, TPD52, TPD52L2, TPI1, TPM3, TPR, TPT1, TRAP1, TSPYL2, TUBA1C, TUFM, TXN, UBXN4, UGGT1, UGT1A6, VAPA, VAPB, VCP, VDAC1, VDAC2, VDAC3, VIM, WDR12, WHAMM, YWHAB, YWHAE, YWHAG, YWHAQ, YWHAZ, ZMAT1, ZMYM3
Column: Table_1.xlsx-Table_S1-Gene_name
Caption: majority, and 62 (15.0%) had more than six Kcr sites ( Figure 1C and **Table S1**)  Complete list of quantitative Kcr sites identified in 3D4/21+RH and control cells  Click here for additional data file

Paper: PMC8312545
